Gene lists read by software from the paper's tables and supplementary files (Rummagene). Names were converted to human gene symbols, whatever the organism studied; row order is not kept.

Genes (90): PARK7, EDN1, XDH, APEX1, NGB, TIE1, C5, AKT1, HSPA12B, RAC1, MASP2, GRIN2B, ERN1, EGR1, ALDH2, SELL, SLC2A3, SIRT3, FOS, MAPK8, TEK, PARP1, NOS2, HMOX1, THBS2, GRIA1, BAX, UCP2, GLUL, TF, NFE2L2, DIABLO, RIPK3, ADM, NHERF2, SLC24A3, PSEN1, PTPRU, NTRK1, GRIA4, PTPN3, TP53, TLR2, SRC, NOS1, NR4A1, ACP1, TLR4, GRIK1, SOD1, ALB, TYK2, MAPK1, PIK3CA, SLC1A1, KEAP1, SP3, SELP, KRIT1, VEGFA, JUN, SLC2A1, PTGIS, TKT, CASP3, C3, GRIK2, THBS1, MAPK3, BCL2, CYCS, PTK2B, DLG4, AIFM1, NGF, SLC1A3, RIPK1, PIK3CG, HSPB1, TRPM7, FAS, GPNMB, ITPR1, NOS3, ANGPT1, CUL3, MBL2, SLC1A2, AIMP1, MAP3K11
Column: Table2.xlsx-Sheet1-Table_S2_Cerebral_Ischemia_Reperfusion-related_Genes
Caption: Click here for additional data file

Genes (437): CASP1, STS, RAB9A, NR1I3, CTSD, MME, TGM2, GNPDA2, GSTA3, LSS, UAP1, METAP2, IMPDH1, MMP1, RND3, PPP1CC, ARSA, TK1, ABL1, CDK6, TEK, FECH, NT5M, BACE1, DTYMK, CTSB, ALAD, NOS2, MMP7, CES1, GLO1, ADORA2A, PDHB, RAC1, ICAM2, MMP2, UCK2, CSNK2A1, PAPSS1, FCAR, PRKACA, PARP1, GNPDA1, VDR, CRAT, CDK7, C1S, AHCY, AZGP1, SYK, PLEKHA4, TPSB2, PLA2G10, PNMT, AKT2, HMOX1, GMPR2, PNP, GART, ARF1, DCPS, GM2A, MMP13, GSK3B, HCK, BCHE, CSK, FAP, PPCDC, NOS3, HPRT1, PCK1, F10, PPP5C, TYMP, ITK, B3GAT1, PLA2G2A, KIT, HK1, AMY2A, PTPN1, RAB5A, NMNAT1, PADI4, ZAP70, BHMT, HSP90AB1, CDK2, DPP4, GC, RAB11A, SPARC, CRYZ, CD1A, HSPA1A, ACAT1, RXRB, IMPA1, FKBP1B, GLTP, CAT, CCNA2, PRKCQ, GSR, REG1A, ELANE, C8G, AGXT, ITPKA, HPN, CYP2C8, OTC, MTHFD1, TGFBR1, CFB, HSPA8, STAT1, QPCT, SRM, TNNC1, SULT1A1, RBP4, PIK3CG, GLRX, OAT, NCS1, LTA4H, FNTA, CLEC4M, GSTM1, SPR, CCL5, MIF, WARS1, LCN2, CLC, LCK, EPHA2, SOD2, CLIC1, RFK, ALDH2, ESR2, EPHB4, MAN1B1, HNMT, PIM1, ANG, PNPO, CCNT1, PDE4B, NUDT9, ACADM, DOT1L, GRB2, BST1, SERPINA1, ABO, PCMT1, ESR1, NQO2, GSS, FABP4, UMPS, ATIC, RAP2A, FABP3, GP1BA, CHEK1, MMP3, GSTZ1, ADAM33, CRABP2, AMD1, MTAP, MAOA, HAGH, NR1H4, GSTO1, ARHGAP1, PROCR, GCK, YARS1, RNASE3, LDHB, DAPK1, THRB, CYP19A1, ATOX1, KIF11, NR3C2, FKBP3, PSPH, PKLR, CTSS, PAK6, CTSF, RAC2, DDX6, AR, IMPDH2, CFD, TGM3, SIRT5, RARA, CALM2, HADH, GCDH, ADH1B, LGALS3, TGFB2, SRC, IL2, PAK5, THRA, SULT1E1, EPHX2, MDM2, PDE5A, G6PD, AKR1B1, HEXB, MAP2K1, CSNK1G2, NDST1, PDE3B, ADAMTS4, PSAP, ALB, SEC14L2, ALDOA, CBR1, AKR1C1, CDK5R1, CTSV, MAPK1, RNASE2, PLAU, TPI1, RORA, EEA1, CALM1, F11, PDE4D, RXRA, KYAT1, DHODH, BMP2, SHBG, CA12, GPI, LGALS7, MAPK8, AMY1C, KMT5A, NPR3, TTPA, DUSP6, PTK2, ACP3, AK1, MMP12, PGF, NR1I2, ADAM17, ARL5A, PTPN11, ST14, CA2, GALE, ANXA5, CALM3, ISG20, ESRRG, DHFR, TAP1, ARG2, PDPK1, KDR, CTSL, BPI, BIRC7, PAH, DCXR, PPARG, AKR1C2, TREM1, C1R, ACE2, FDPS, MAPK12, DCK, PCTP, PPARD, BLVRB, NR1H3, HMGCR, FABP6, RAB9B, NR1H2, PYGL, ERBB4, NNT, NR3C1, NME2, NQO1, EIF4E, SULT2A1, AVP, GSTA1, LYZ, SULT2B1, SELP, PPIA, HRAS, SHMT1, HINT1, PIK3R1, CANT1, TTR, ITGAL, TRAPPC3, CD209, GSTT2, TPH1, CYP2C9, CDA, GMPR, TYRO3, RARG, HSD17B1, TYMS, APRT, DDX39B, REN, PITPNA, CASP7, HSD11B1, SNRPA, MAPKAPK2, PMS2, JAK3, LTF, FGF1, SELE, HDAC8, PGR, ADH1C, CHIT1, AMY1A, ARF4, AMY1B, IGF1, DUT, MMP8, ARG1, BCL2L1, TNK2, HPGDS, ARL5B, AKT1, PLAT, CTSK, SETD7, BMP7, S100A9, CA1, JAK2, CMA1, CBS, FGFR2, MAOB, MAPK14, APCS, MMP9, GSTM2, AURKA, RAF1, ME2, CLK1, F2, SORD, FGFR1, CTNNA1, PDK2, INSR, MMP16, RHEB, METAP1, KAT2B, APAF1, CDC42, RARB, HSP90AA1, CASP3, PLK1, WAS, GALK1, FGG, EGFR, IGF1R, TGFBR2, IVD, BTK, HSD17B11, GSTP1, XIAP, RHOA, FABP5, MET, FKBP1A, APOA2, PLG, AKR1C3, RAN, FABP7, FOLH1, HNF4G, ADK, LGALS2, RNASEL, CLPP, CTSG, GATM, BCAT2, PPARA, BAG1, ACE, SDS, GBA1, DPEP1, F7, MAPK10, PFKFB1, BRAF, CPB1
Column: Table1.xlsx-Sheet1-Unnamed_1
Caption: Click here for additional data file

Paper: PMC8267578
